Paper: PMC10843696
Gene lists read by software from the paper's tables and supplementary files (Rummagene). Names were converted to human gene symbols, whatever the organism studied; row order is not kept.

Column: v319.xml-Table_2-Specificity
Genes (21): CX3CR1, CD27, CSF1R, FLT3, CD4, CD38, CD40, TNFRSF4, PDCD1, PTPRC, CD86, IL7R, CD44, SELL, DPP4, CD274, CD80, CD19, CD24, KIT, ITGAE
